Paper: PMC4854218
Gene lists read by software from the paper's tables and supplementary files (Rummagene). Names were converted to human gene symbols, whatever the organism studied; row order is not kept.

Column: cin-suppl.5-2015-139.nxml--PROTEIN
Caption: The top candidates are listed in **Table 4**  The ranked proteins associated with pathway in cancerTNBCHSF1RANGRFORAOV1ERBB2IPNDUFB9IFNAR1FBP1SRSF12UQCRBTOPORSZNF706RPL19GOLGA1FLIIMRPL53NADK2TCAPNUP50NMT1MGMTUSP32GATA3PTRH2ORMDL3PHBKAT7FOXA1GRB7ATMINELP3TBCEVPS72MRPL27MSL1PABPC1ATP5LNHP2L1MED7MED4YEATS2KANSL1FAM175ARAD21MRPL10MRPL13MED30POLR2KTUBGCP3DNAJC3UBE2ZANKRA201/08/02MCPH1TNFRSF10BKRT4CDC6VPS45INTS10FBX025DDX19AKLHL12RPS25RABIFFAM96BVPS4AMAEAEZH1RI0K1LRRFIP1SKIV2L2MED1PSMB4FYCOlDCAF13CAMLGPEX14YWHAZNSMCE4AELAC2CDK12TLX1TGOLN2CNOT7ATP5G2COPACLASP2CLASP1HEATR1INTS9SNF8KRIT1DEDDDUSP12LACTB2EX0C4HSPA14TINF2RPA1BBS4SCRIBDYNC1I1ACTL6AATP6V1C1
Genes (98): MRPL10 UQCRB PTRH2 MRPL53 NADK2 ELP3 PHB1 ANKRA2 TOPORS DYNC1I1 TBCE ATP5MC2 TLX1 LACTB2 MTREX PEX14 ERBIN PSMB4 USP32 HSPA14 MED4 RPA1 VPS45 YWHAZ SRSF12 DCAF13 MSL1 PABPC1 INTS10 RABIF CNOT7 KLHL12 NMT1 TGOLN2 MED30 RANGRF IFNAR1 ACTL6A LRRFIP1 VPS72 DDX19A COPA MCPH1 FLII DNAJC3 BBS4 FBP1 ORMDL3 LTO1 CDC6 GOLGA1 CAMLG ABRAXAS1 INTS9 TNFRSF10B ATP5MG RPL19 ATMIN ZNF706 SNF8 MRPL13 SNU13 MED7 CLASP2 HSF1 CLASP1 TUBGCP3 ELAC2 ATP6V1C1 NDUFB9 RPS25 MED1 KAT7 TINF2 HEATR1 SCRIB TCAP GRB7 KRIT1 CDK12 YEATS2 NUP50 MRPL27 MGMT NSMCE4A KRT4 UBE2Z DEDD MAEA KANSL1 GATA3 DUSP12 FOXA1 EZH1 RAD21 VPS4A POLR2K CIAO2B
